Paper: PMC10806268 (part 81 of 167)
Source: Rummagene, which extracts columns of genes from supplementary tables. Genes are given as human symbols even where the study used another organism, and not in the table's order.

Column: mmc5.xlsx-h_all_v2022_1_Hs_symbols-Unnamed_236
Genes (833): ABCA2, ABCB10, ABCC1, ABCD1, ABCD3, ABITRAM, ABL1, ABL2, ACADL, ACSBG2, ACTN3, ACVR1, ADAM19, ADAM9, ADAMTS1, ADAMTS12, ADAMTS3, ADRA1A, ADRA2C, AGER, AJUBA, AK1, AK3, AKT1, ALDH1A3, ALDOA, ALOX5, AMIGO1, ANAPC2, ANLN, ANO6, ANO9, ANXA13, ANXA3, AP3B1, APOD, AQP1, AQP10, AQP12A, AR, ARHGAP1, ARHGAP44, ARHGEF7, ARID4B, ARLN, ARMCX3, ARRDC4, ASB1, ASS1, ATAD5, ATF1, ATF3, ATG14, ATG4B, ATM, ATP13A3, ATP1A3, ATP2B2, ATP5F1C, ATP6V1A, ATP6V1B2, AURKA, AVPR2, B2M, B3GNT7, BACE1, BAX, BCL9, BDKRB2, BECN1, BGLAP, BHMT, BIRC2, BIRC5, BIRC6, BLMH, BLOC1S6, BOD1, BRCA1, BRD4, BRME1, BSG, BUB1, BUB1B, BUB3, C2CD5, CACNA2D3, CACNG4, CALCA, CAMK1G, CAMSAP1, CAPG, CAPN3, CAPN6, CAPN7, CASP9, CAV1, CBL, CCDC117, CCDC39, CCDC63, CCL2, CCL21, CCL3, CCL3L3, CCN4, CCR7, CCS, CCZ1, CD200, CD247, CD33, CD70, CD93, CDC14B, CDC16, CDC20, CDC42EP3, CDK5RAP3, CENPU, CERS2, CFAP91, CHMP2B, CHMP3, CHMP4C, CHORDC1, CHRM4, CHRNA10, CHTOP, CILK1, CIZ1, CKAP5, CLCF1, CLCN2, CLDN3, CLEC14A, CLIC4, CNPPD1, CNTN2, CNTN6, COL7A1, COPS9, COQ10A, COTL1, COX10, CPEB1, CPEB3, CPN1, CPNE1, CRBN, CRHBP, CRK, CRLS1, CRYM, CSGALNACT2, CSMD1, CSNK2A1, CST4, CST6, CTNNA1, CTR9, CUX2, CYBA, CYBB, CYLC1, CYP2C18, CYP4F2, CYSLTR1, DAB2IP, DACT2, DAG1, DAPK1, DAXX, DCST1, DDIT3, DDX11, DEF6, DEFB1, DEFB113, DHH, DHX15, DIABLO, DKK1, DLGAP5, DMD, DNAI7, DNALI1, DNASE1, DNM1, DOCK1, DPYSL3, DPYSL5, DRD2, DRD3, DRG1, DSC2, DST, DSTYK, DYNC1H1, DYNLL2, ECE1, ECHDC2, EDNRA, EGF, EGFR, EIF4G1, EIF5, ELF1, ELP5, EML3, EML6, ENDOG, ENPP1, EPB41L5, EPHA2, EPHA3, EPHB2, EPN2, EREG, ERFE, ERI1, ESR2, ETFBKMT, ETV2, EVL, EXOSC3, EZH2, F2, F2RL1, F2RL3, FABP5, FASLG, FASTKD4, FBLL1, FBXL4, FBXO40, FBXW10, FBXW7, FCER1G, FDX1, FEN1, FERD3L, FEZ2, FFAR4, FGF2, FGF4, FGF8, FGG, FHOD3, FIGLA, FKBP1A, FLNA, FLT1, FOXC1, FOXP1, FOXP3, FRMD4A, FSTL4, FUT4, FXR2, FZD1, G6PC1, GABRB3, GABRP, GADD45A, GAL3ST4, GALR1, GAP43, GATA2, GBA1, GCG, GDF7, GDI2, GDNF, GDPD3, GEMIN4, GFI1, GGPS1, GIT1, GJB1, GK2, GKAP1, GLB1, GLI2, GLYATL2, GNAI1, GNGT1, GPC1, GPI, GPM6A, GPR21, GPR4, GRIK2, GRIK5, GRIN2A, GRM3, GSDMD, GSG1L, GSK3A, GSK3B, GUCY2D, H2AB1, H2AC25, H2AC8, H3C10, H4C13, H4C15, HACD1, HDAC7, HDGFL2, HDHD2, HES1, HFE, HGF, HGFAC, HHEX, HIF1A, HIPK1, HLX, HMGB1, HMGCS2, HNF1B, HNRNPD, HNRNPU, HOOK2, HOXB5, HRAS, HRG, HSPA1B, HSPBP1, HTR3E, IBSP, ICA1, ICOS, IDH3G, IFIT1, IFNG, IGF1R, IGF2, IL10, IL11, IL13, IL15RA, IL1B, IL23A, IL36A, IL36R, IL37, IL38, IL6, INCENP, INHBA, INHBB, INPP5J, INPP5K, INS, IPO5, IRX2, IRX3, ISG15, ISLR2, ITGA1, ITGAD, ITGAX, ITPKB, JAK2, JAKMIP1, JUN, JUNB, JUND, KCNC4, KCNH1, KCNIP4, KCNJ1, KCNJ16, KCNMA1, KCNQ1, KCNQ4, KDM2B, KHK, KIDINS220, KIF22, KLC3, KLF7, KLHL10, KLHL41, KMT5A, KRT16, KRT18, KRT23, KRTAP4-2, L1CAM, LAMB1, LAMP1, LARP7, LBP, LDOC1, LEP, LIF, LIMCH1, LLGL2, LMNB1, LOXL3, LPAR1, LPAR3, LRFN3, LRRC8C, LSM14A, LYN, MAFB, MAG, MAGEA2, MAP2K3, MAP3K8, MAPK14, MAPK8, MAPK8IP3, MAPK9, MAPKAPK2, MBL2, MBP, MBTD1, MCM3AP, MCM9, MCOLN3, MCU, MED7, MEGF11, MEGF6, MELTF, MGAT4D, MGME1, MIIP, MMP12, MMP14, MMS19, MOB1B, MPHOSPH8, MRPL48, MRPS18B, MRPS24, MS4A1, MSH2, MSX2, MT-ATP8, MT3, MTMR6, MTMR7, MUC12, MUC13, MYBL2, MYD88, MYH14, MYH7, MYL1, MYO1F, NAF1, NANOS3, NAPB, NCAPH, NCF1, NCK1, NCSTN, NDRG4, NDUFB9, NEO1, NFKB1, NGF, NIPSNAP2, NKX2-5, NKX3-1, NME8, NOM1, NOS3, NPY, NR0B1, NR1H2, NRG4, NSF, NSMCE3, NSUN2, NT5C, NTF4, NUP107, NYAP1, OGT, OOEP, OPHN1, OR10H1, OR10H3, OR13H1, OR1L1, OR4D6, OR4F16, OR52A1, OR52N4, OR6C4, OR8I2, OTC, OXT, OXTR, P2RX7, P2RY1, P2RY10, PACRG, PAIP2B, PAK4, PALLD, PAM, PAPSS2, PARP8, PARVA, PATL2, PAX6, PBK, PCSK4, PDE12, PDE2A, PDS5B, PDX1, PEAK3, PER2, PEX10, PFN2, PGAM1, PGC, PGM5, PHC2, PHC3, PHF2, PHIP, PHOX2B, PIEZO2, PIK3CB, PIKFYVE, PIN1, PIP5K1C, PITX3, PKD1, PKD2, PKN1, PKP2, PLAA, PLCB3, PLCG1, PLCG2, PLEK, PLEKHG4B, PLK1, PLOD3, PLSCR1, PM20D1, POLR3B, PPARA, PPIF, PPM1A, PPM1F, PPP1CB, PPP1R16B, PPP1R3B, PPP1R8, PPP1R9B, PPP2CB, PPP6C, PRAMEF5, PRDM14, PRDM9, PRDX5, PRICKLE1, PRKAA2, PRKAR1A, PRKAR2A, PRKCB, PRKCD, PRMT6, PRPSAP2, PRTN3, PSAP, PSEN1, PSMA1, PSMB1, PSMB2, PSMC5, PSMD1, PSMD13, PSMD2, PTGIS, PTK2B, PTPN22, PTPN7, PTRHD1, PXDN, QDPR, RAB11FIP3, RAB14, RAB5C, RAB8B, RABL3, RAC1, RAC2, RACGAP1, RAD21, RALB, RANGAP1, RAP2A, RAP2C, RAPGEF6, RASAL1, RASGRF2, RASSF5, RBBP4, RBM24, RBPJ, RCC2, RDH5, REG1B, RGMA, RHNO1, RIC1, RIC8A, RIGI, RIN2, RLIM, RNF138, RNF139, RNF175, RNF19A, RNF213, ROCK1, ROR1, RORA, RP1, RPL23A, RPL8, RPS6KA3, RPS6KC1, RPUSD4, RRM2B, RSPO2, RSPO3, RTN4RL1, RTP3, RTRAF, RUNX1, SARNP, SASH3, SCGB3A1, SCNN1G, SDF4, SEH1L, SELENOK, SEMA4A, SEPTIN12, SERPINA7, SERPINB13, SERPINB5, SERPINE2, SERPINF2, SETD9, SETSIP, SFN, SFRP1, SGMS2, SH3BP5, SH3GL2, SHISA8, SHLD2, SHROOM2, SIAH2, SIN3A, SIPA1L1, SIRT2, SIRT6, SIRT7, SIX3, SLC10A1, SLC11A1, SLC12A6, SLC18A2, SLC1A2, SLC22A13, SLC24A2, SLC25A22, SLC26A3, SLC28A1, SLC2A10, SLC2A4, SLC30A10, SLC30A8, SLC39A5, SLC4A11, SLC4A8, SLC4A9, SLC60A1, SLC6A15, SLC6A6, SLC9A8, SLCO1A2, SMAD7, SMARCD1, SMARCE1, SMC5, SMCR8, SMG1, SMO, SNAPIN, SNCA, SNW1, SORL1, SOX4, SOX9, SPIDR, SPTLC2, SRC, SRF, SRPK1, SRSF11, SRSF2, SS18L1, SSB, ST14, ST18, STAT1, STAT5B, STAT6, STMN1, STXBP2, SULF1, SUN2, SYDE1, SYK, SYNE1, SYNE2, SYT7, TAF4, TAOK1, TAPBP, TCAP, TCF7, TENT4A, TERF2, TEX14, TEX2, TFAP4, TFCP2L1, TFPI2, TGFB1, TGFBR1, THSD1, TIMP1, TIMP4, TLE5, TLR2, TLR9, TMEM38A, TMTC4, TNF, TNFRSF1B, TNFSF18, TNFSF4, TNIP3, TOP2B, TP53, TP53BP1, TPT1, TRA2B, TRAK1, TRIM14, TRIM21, TRIM29, TRIM32, TRIM39, TRIM63, TRIM64C, TRIM67, TRMT1, TRPC6, TRPV4, TRRAP, TSC2, TTL, TTLL1, TUBB8B, TYK2, UBB, UBE2J1, UBE3A, UCN2, UGT2A3, UPF2, UPP2, UQCC5, USP17L2, VAMP8, VASH1, VAV1, VCL, VEGFD, VEPH1, VN1R3, VPS33A, VPS37A, VPS37D, WAS, WASHC2C, WASHC3, WBP2NL, WDR1, WFDC10A, WFS1, WNK1, WNT1, WNT2, WNT5A, WNT7A, WRN, XPNPEP3, YTHDC2, YTHDF1, ZBTB7A, ZC3H11B, ZC3H18, ZCCHC3, ZDHHC18, ZFYVE9, ZNF296, ZNF385A, ZNF540, ZNF596, ZNF626, ZNF655, ZNF692, ZNF827

Column: mmc5.xlsx-h_all_v2022_1_Hs_symbols-Unnamed_237
Genes (824): ABAT, ABHD16A, ABITRAM, ABRA, ACACB, ACE2, ACKR4, ACOXL, ACTL6A, ACTN3, ADAM11, ADAMTS1, ADGRA2, ADRA2C, ADRB2, AEBP1, AEN, AGER, AKAP5, AKR1C3, AKT1, AKT1S1, ALB, ALDH1A1, ALDH1A3, ALDH8A1, ALG13, ALS2, AMBRA1, AMHR2, ANAPC2, ANG, ANGEL2, ANGPT2, ANKLE2, ANO1, ANXA1, AOAH, APOA1, APOBEC1, APOC2, APP, AQP1, AQP11, ARF1, ARHGAP4, ARHGEF4, ARHGEF9, ARID2, ARL3, ARL9, ASCL1, ASIC1, ATF3, ATG9B, ATP1A1, ATP2A2, ATP2B3, ATP5F1B, ATP6V0C, ATP6V1B1, ATP6V1B2, AURKAIP1, AURKB, AZU1, BACE1, BAIAP3, BCL3, BCLAF1, BCOR, BFAR, BHLHE41, BIRC3, BLZF1, BMP2, BMP4, BNIP3L, BOLA2, BRCA2, BST1, BUB1B, BUD31, C12orf43, C14orf39, C2CD2L, C9orf72, CAAP1, CACNG8, CACYBP, CADM4, CAPZA1, CASP3, CASR, CAT, CATSPERZ, CAV1, CAV3, CBLB, CBX2, CCDC66, CCL22, CCL3, CCL5, CCN1, CCN3, CCNB1, CCR2, CD22, CD28, CD300LG, CD46, CD63, CDC14A, CDC26, CDC42, CDC6, CDH23, CDK5R2, CDK5RAP1, CDKAL1, CDKN2D, CEACAM1, CENPL, CFAP126, CFHR1, CFLAR, CHMP3, CHRNA6, CHST12, CHTOP, CINP, CLDN1, CLDN19, CLIP3, CLK4, CLTA, CMKLR1, CNTNAP2, COL5A1, COL8A1, COMMD1, COMMD3, COPS9, COX5A, CPAP, CR1, CREB3L1, CSF1, CSRP3, CST5, CTDNEP1, CTH, CTNNA2, CTPS2, CTRB1, CTSH, CTSS, CTU2, CXXC5, CYBB, CYCS, CYLC2, CYLD, CYP2D7, CYRIA, DAPK3, DARS1, DBNL, DCDC2, DCP2, DDIT3, DDX52, DEFB114, DEFB127, DEFB4A, DELE1, DGKG, DICER1, DKK1, DNAJB12, DNAJC3, DNASE1L3, DNM3, DOCK2, DOCK3, DOCK5, DPP6, DPYSL2, DRD1, DRD3, DRD4, DSC3, DSEL, DSG4, DTX3L, DUSP11, DUSP2, DZIP1, EARS2, EDN1, EDNRB, EEF1A2, EFEMP2, EGR1, EIF4A2, EIF4E, EIF5A, ELANE, ELF3, ELOVL3, ENG, ENKUR, EPB41L4B, EPHA4, EPHB3, ERCC1, ERCC4, ESR2, ESRRA, EXT1, F11R, F2R, F3, FAM209B, FAM3C, FAP, FASTKD2, FBLN1, FBXL18, FBXO7, FBXW11, FBXW5, FBXW8, FCGR1A, FCGR3A, FECH, FER, FETUB, FEZ1, FGF1, FGF10, FGF19, FGF21, FGF3, FGR, FIGNL1, FKBP10, FKBP1B, FKTN, FLT1, FLVCR1, FMN1, FOXD1, FOXF1, FOXF2, FOXP1, FRZB, FUS, FUT3, GABRD, GABRR1, GAK, GAP43, GAPDH, GATA3, GBF1, GCG, GCNT2, GET3, GFAP, GHRH, GHRL, GIGYF2, GIT1, GJB2, GLI2, GLI3, GLIS3, GNAI1, GNAI2, GNG5, GPC2, GPI, GPR143, GPR85, GRIN1, GRM7, GSK3A, GSK3B, GSN, H2BC11, H3C2, H4C14, H4C4, H4C7, H6PD, HAS1, HAUS4, HAVCR2, HELB, HEXIM2, HGF, HIBCH, HIC1, HIF1A, HINT1, HMGB2, HMGCR, HNRNPU, HOMER1, HOPX, HOXA13, HOXB6, HRG, HSP90AA1, HSP90B1, HSPB1, HTR6, HTT, HUS1B, IDUA, IFNB1, IFT20, IGFBP1, IGHMBP2, IHH, IKBKE, IL10, IL10RA, IL12A, IL13RA2, IL2, IL23R, IL33R, IL36A, IL36RN, IL7, ILDR2, ING4, INHBB, INO80, INPP5D, INSIG1, IQSEC1, IRS2, IRX3, ISL1, ITGA2, ITGAE, ITGB1, ITPA, IWS1, JADE1, JUN, KARS1, KATNAL2, KCND1, KCNF1, KCNH1, KCNJ2, KCNMB3, KCNN4, KCNQ1, KCNV2, KCTD13, KIF18A, KISS1, KIT, KLF13, KLF4, KLHL17, KLHL20, KLHL25, KLHL3, KMO, KMT5B, KPNA6, KRTAP3-3, LARP7, LAT, LBP, LDLRAP1, LEP, LEPR, LGALS16, LGALS3, LIG1, LIMA1, LLGL1, LMTK2, LPAR2, LPAR3, LRRC10, LRRC8E, LSR, LUC7L2, LY96, LYN, MAK, MAP1A, MAP2K7, MAPK3, MAPK8IP1, MAPKAPK2, MAPRE3, MAPT, MARCO, MBD3, MCU, MDFIC, MDN1, MED20, MEF2C, MEGF8, MEIOB, MEIS3, MEPCE, MESP2, METTL17, MFSD2A, MGAT4D, MGAT5, MIB1, MKKS, MMD, MMP14, MMP15, MNDA, MPC2, MRPL42, MRPS15, MSH2, MSH3, MT-CO1, MT3, MTMR4, MTMR7, MUC17, MYC, MYF5, MYH1, MYH8, MYL2, MYLK2, MYO15A, MYO16, MYOC, MYOZ1, NAIP, NAT1, NCS1, NDUFB10, NEUROG1, NF2, NFKBIA, NGF, NKD1, NKX6-1, NME7, NOG, NPEPPS, NPY5R, NR1D1, NR4A1, NRARP, NRG1, NRGN, NSDHL, NSL1, NTNG1, NTRK1, OGFOD2, OOEP, OPN1SW, OR10H2, OR10H5, OR13F1, OR1J2, OR4C11, OR4D11, OR51Q1, OR56B1, OR56B2, OR8D4, OR8S1, ORAI2, OSBP, OSGEP, OTP, OTUD3, OXCT1, OXTR, P2RY4, PAFAH1B1, PAG1, PAGR1, PAK2, PAXIP1, PBRM1, PBX1, PC, PCCA, PCSK7, PCSK9, PDCL3, PDE6C, PDGFC, PDGFRB, PDPK1, PDZK1, PER2, PERP, PEX12, PHETA1, PHEX, PHLDA1, PICALM, PIDD1, PIGG, PIGM, PIK3CA, PIK3CD, PIK3CG, PIKFYVE, PIWIL2, PKD1L1, PKD2, PKHD1, PKNOX1, PLA2G4D, PLA2G6, PLCD1, PLD3, PLEC, PLEK, PLN, PLPP1, PLPP4, PLXNA3, PM20D1, PML, PNLDC1, PNPLA3, POLB, POLDIP2, POLR3K, POMC, PORCN, PPARD, PPCS, PPIA, PPID, PPIL2, PPM1B, PPP1CC, PPP1R9B, PPP2CB, PPT2, PRAMEF9, PRELID1, PRICKLE2, PRKAG1, PRKAR2A, PRKAR2B, PRKCA, PRKCD, PRKCZ, PRKDC, PRLR, PRNP, PRPF3, PSAP, PSEN1, PSG8, PSG9, PSMA2, PSMB3, PSMB7, PSMB9, PSMC1, PSMC6, PSMD3, PSMG2, PTGS1, PTPN2, PTPN9, PTPRH, PUM1, QPCT, RAB21, RAB34, RAB44, RAC1, RAC2, RAD23A, RAD50, RAD9A, RAG1, RAP1A, RAPSN, RARA, RBBP7, RBM15, RC3H2, RCC2, RCHY1, RDH11, REST, RGS2, RGS8, RHOD, RHOU, RIPK2, RNF128, RNF167, RNF225, RNF7, RNFT2, RNPS1, ROR2, RPA2, RPH3AL, RPL12, RPL24, RPL5, RPS6KB1, RRAGA, RSPO2, RTN1, RTN4R, RYR1, S1PR5, SAA1, SAFB2, SAP30L, SCN3B, SELENON, SEMA3D, SEMA3G, SEMA7A, SEPTIN2, SERPINE2, SERPINF1, SERPINF2, SERPINI2, SESN2, SETDB2, SGK1, SH3BP4, SH3RF1, SH3RF2, SH3YL1, SHC1, SHLD2, SIX1, SLC12A8, SLC18A3, SLC22A1, SLC22A12, SLC24A1, SLC25A11, SLC26A6, SLC27A1, SLC2A4, SLC2A8, SLC38A1, SLC39A6, SLC41A1, SLC4A11, SLC4A3, SLC60A2, SLC6A2, SLC6A7, SLC7A11, SLC9C1, SLCO1A2, SLIT2, SLITRK5, SMAD3, SMARCD2, SMG1, SMPD3, SMYD3, SNAP29, SNU13, SNX32, SNX4, SOCS6, SOD1, SORD, SOX10, SOX9, SP1, SPAG16, SPART, SPHK2, SPRED1, SPRR1A, SPSB4, SPTA1, SRCIN1, SREBF1, SRF, SRL, SRPK2, SRSF12, SRSF3, SSH3, ST3GAL4, STAC, STAT1, STAU1, STK36, STXBP1, STXBP3, STYK1, SULF1, SUN1, SUV39H2, SYNDIG1, SYT10, SYT6, TAF10, TAF9B, TAOK2, TBC1D20, TBC1D24, TBC1D32, TBX1, TBX3, TCF7L2, TCP1, TDO2, TEF, TERF1, TEX19, TFRC, TGFA, TGFB2, TGFBR2, THOP1, TICAM1, TLL1, TLR4, TLR9, TMED6, TMEM38B, TMPRSS6, TNFRSF13B, TNFRSF9, TNFSF11, TNFSF15, TOMM70, TOP6BL, TP53, TPT1, TRA2B, TRAPPC10, TRAPPC14, TRAT1, TREM2, TRH, TRIM5, TRPC7, TRPM6, TSC1, TSPO, TSPYL6, TTLL11, TUBA8, TUBB, TWF1, TXN2, TYMP, UBE2B, UBE3A, UBL5, UCHL1, UGT3A2, UNC119B, USP27X, USP51, UTP4, VAMP7, VANGL2, VAV1, VEGFA, VN1R4, VPS16, VPS35, VPS37A, VPS54, WDR19, WLS, WNT1, WNT11, WNT2, WNT3, WNT3A, WNT6, XAB2, XCR1, XPO1, XPO4, XRCC1, XRCC2, XRCC5, XYLT1, YES1, ZBTB49, ZDHHC16, ZDHHC2, ZDHHC20, ZEB1, ZFP36L1, ZFYVE26, ZMYND10, ZNF385C, ZNF425, ZNF664, ZNF780B, ZNG1B, ZNHIT3, ZSWIM8

Column: mmc5.xlsx-h_all_v2022_1_Hs_symbols-Unnamed_238
Genes (824): AASDH, ABCB11, ABCC2, ABI3, ABL2, ACBD4, ACER3, ACKR3, ACMSD, ACOT11, ACTL6A, ACVR1, ADAM15, ADAMTS18, ADM2, ADRA1B, ADRB2, AGRP, AGTR2, AHR, AIFM1, AJAP1, AJUBA, AKR1C3, ALDH3A2, ALK, ALPK3, AMBP, AMBRA1, AMTN, ANKRD13A, ANO6, ANXA8, APBB1, APC, APCDD1, APLP1, APOH, APPL2, AR, ARG1, ARHGAP5, ARHGEF10L, ARHGEF3, ARIH1, ARMCX3, ARMS2, ASAH1, ASCL2, ATF2, ATF4, ATG14, ATP1A2, ATP5MF, ATP6V0A4, ATP6V1B2, ATP6V1C1, AUP1, AXL, B3GALT1, BAD, BARHL2, BAZ1B, BCL10, BCL9, BCO1, BCR, BHLHA15, BLM, BMP4, BRPF1, BST1, BTBD8, C1RL, CACNG7, CACNG8, CALCA, CAMSAP3, CAP1, CAPZA2, CASP3, CASQ1, CAV1, CBLB, CCL23, CCL7, CCN3, CCN4, CCNJ, CD200, CD27, CD28, CD300LF, CD44, CD74, CD9, CDC20, CDC26, CDC42, CDC73, CDK20, CEACAM8, CENPF, CFAP119, CFAP206, CFAP45, CFHR2, CGB3, CHD3, CHMP6, CHMP7, CHRNA5, CLEC4E, CNKSR3, CNOT1, CNOT10, CNOT2, CNOT8, CNTD1, COL8A2, COPS2, COQ2, COX15, CPEB3, CPEB4, CR1, CREB3L4, CRKL, CRTAM, CSF1R, CSNK1D, CSNK2A2, CSRP3, CST6, CTNNA2, CTNNB1, CTNS, CTRB2, CTSH, CTSK, CTSO, CXCL10, CXCL8, CXCR3, CYP1B1, CYP2D6, CYP51A1, CYP7B1, DAAM2, DAB2IP, DALRD3, DCAF17, DCAF6, DCN, DCP2, DDR2, DDX23, DDX24, DDX31, DDX3X, DEFB116, DHX9, DKC1, DKK1, DLL1, DLL4, DMTN, DNASE2, DNM2, DNM3, DOCK3, DOLK, DPAGT1, DRC11L, DRD1, DRD2, DRD5, DSCAM, DUSP1, DUSP16, DUSP22, DYNC2H1, E2F7, EBNA1BP2, ECM1, EDNRA, EFEMP1, EFEMP2, EFNA1, EGFR, EHBP1L1, EID2, EIF2AK4, EIF4B, EIF5A, ELANE, ELF4, ENSA, EP300, EPHA2, EPHA5, EPO, ERC2, ERCC4, ERCC6, ERGIC3, ESF1, ESR1, ESRRB, EVI5, EXO1, EXOC1, EXT2, F12, FAAH, FADD, FAM209B, FAM3A, FASLG, FAT1, FBH1, FBP1, FBXO39, FBXW8, FCAR, FCGR2B, FES, FGF2, FGF4, FGF7, FGFR2, FHL5, FKBP4, FLT3, FMNL1, FOLR3, FOXA2, FOXC1, FOXF2, FOXI1, FOXK2, FOXM1, FPR1, FUT4, FZD4, FZD7, GABRE, GABRQ, GABRR2, GADD45A, GAL3ST3, GALNT10, GALNT12, GATA4, GCA, GCGR, GCK, GDF5, GEMIN6, GFI1, GGT1, GHRHR, GHRL, GLI3, GLIPR2, GLRA3, GMNN, GNAI3, GNB2, GPD2, GPER1, GPHA2, GPLD1, GPR137, GPR173, GPR20, GPR37L1, GPSM1, GPSM2, GREB1, GREM1, GRHL3, GRIN2A, GRIP2, GSK3A, GSK3B, GSKIP, GSN, GXYLT2, H2AC6, H2AC8, H2AX, H2BC7, H3C13, H3C3, H4C14, HAS2, HDAC1, HDAC7, HES4, HEXA, HHEX, HINT1, HMX3, HNF1A, HNRNPU, HOXA9, HOXB7, HP, HPCA, HPRT1, HS3ST5, HSP90AA1, HSPG2, HTR1A, HTR3C, HTRA2, HYAL2, ID3, IFNG, IGF1R, IGFBP3, IL12B, IL17A, IL17B, IL18, IL18R1, IL20RA, IL36B, IL36G, IL4, IL6, ILDR2, ING5, INHA, INO80, INPP5F, INSR, IRAG2, ISL1, ITCH, ITGA1, ITGA11, ITGA2, ITGA2B, ITGAL, ITGAV, ITGB3, ITSN2, KANSL3, KAT6B, KATNAL1, KCNAB3, KCND2, KCNE2, KCNG1, KCNIP2, KCNJ3, KCNJ8, KCTD3, KCTD7, KDM2B, KDM4E, KDR, KIDINS220, KIF21B, KIR2DL1, KIT, KLF15, KLHDC10, KLK14, KLRC1, KMT2B, KMT5C, KNL1, KRTAP2-4, LAMA5, LAMP3, LBR, LCK, LEP, LGALS7B, LGALS9, LGMN, LHX1, LIG3, LRAT, LRP1, LRP5, LRRC8C, MACROH2A1, MAGEF1, MAP1A, MAP1B, MAP2K1, MAP3K13, MAP3K3, MAP3K9, MAPK15, MAPK3, MAPK8, MAPKBP1, MAPT, MARK1, MARK2, MAS1, MCOLN2, MCOLN3, MCTS1, MDK, MED1, MED24, MEGF9, MFN2, MGARP, MIA3, MIDN, MLYCD, MMP19, MRPS11, MSH2, MSH3, MSH4, MSI2, MSRB1, MT-CO2, MTM1, MTMR4, MTNR1B, MTTP, MUS81, MYCBP2, MYCN, MYF6, MYH2, MYL3, MYRIP, MZT2B, N4BP1, NALCN, NALF2, NANOS2, NAT8, NAV3, NBN, NCAPH, NCR1, NDEL1, NDRG4, NDUFA1, NDUFC1, NDUFS7, NEFH, NEK10, NEK2, NF1, NGFR, NINJ1, NIT2, NKD2, NKX3-1, NLGN3, NLRP7, NME5, NNMT, NONO, NOS2, NPAP1, NPY, NPY5R, NR1D1, NR1H4, NR4A1, NR5A1, NSD3, NSG2, NTF3, NTRK2, NTSR1, NUCKS1, NUDT1, NUDT7, NUP62, OCA2, OPTN, OR10H1, OR13C8, OR13F1, OR51G1, OR52N5, OR5F1, OR6S1, OR8G3, OR8U1, ORAI1, OTC, OTUD7A, P2RX1, PAFAH1B1, PAH, PAK3, PAQR3, PARP6, PARS2, PARVB, PAXIP1, PAXX, PBLD, PBX1, PCCA, PCCB, PCNA, PDE6G, PDPK1, PDX1, PELO, PENK, PEX13, PF4, PFN4, PHF10, PHOX2B, PIGG, PIGZ, PIK3CA, PIK3R1, PIK3R5, PIP, PIP4P2, PITHD1, PKD2, PKD2L2, PKHD1, PKM, PLA2G1B, PLA2G2D, PLA2G7, PLAUR, PLCG1, PLK1, PLN, PLP1, PLPP3, PLPP5, PLPPR1, PLSCR1, PML, PNLDC1, PNPLA2, PPIB, PPM1D, PPP1R15A, PPP1R15B, PPP1R1A, PRAMEF10, PRKACA, PRKCA, PRKCD, PRKCE, PRKCQ, PRKDC, PRKX, PRLR, PRMT8, PRNP, PROK2, PROM2, PRPF31, PSEN2, PSMB4, PSMB7, PSMC2, PSMD1, PTCH1, PTEN, PTGS2, PTK2B, PTPN11, PTPN22, PTPN3, PTPN6, PTPRJ, PTTG1, RAB11A, RAB15, RAB21, RAB3D, RAB40AL, RAB7A, RAC2, RAD51C, RAG2, RAP1B, RASA3, RASL10B, RBM15, RBM4, RBMX2, RBPJ, RECQL5, RFX6, RGL2, RGS20, RHBG, RICTOR, RIT2, RLN2, RMI1, RNF133, RNF135, RNF14, RNF144B, RNF145, RNF183, RNF187, RNF34, RNGTT, RORA, RPE65, RPL11, RPL19, RPL23, RPL26, RPL29, RPL30, RPLP2, RPP25, RPS6KB2, RRS1, RTN2, RTN4R, RUNX1, RUVBL1, RXRG, RYR2, SAXO1, SCAMP5, SDC2, SDK2, SECISBP2L, SELENOM, SEMA3E, SEMA6A, SEPTIN6, SERPINA10, SERPINC1, SETD4, SGK3, SH3BGRL, SH3RF3, SHH, SHMT1, SHPK, SHTN1, SIRPA, SIRT1, SKI, SKP1, SLAMF8, SLC10A7, SLC11A1, SLC17A9, SLC1A6, SLC22A1, SLC22A3, SLC22A6, SLC24A1, SLC25A32, SLC26A6, SLC30A10, SLC30A5, SLC30A7, SLC35F3, SLC36A3, SLC39A6, SLC39A8, SLC6A3, SLC6A9, SLC9A7, SLCO5A1, SLIT2, SLX9, SMAD7, SMARCD3, SMC1A, SMO, SMURF2, SMYD3, SNAPIN, SNRNP35, SOCS6, SOS1, SOX11, SP100, SP3, SPATA2, SPHK2, SPRED2, SPRR1B, SPTAN1, SPTBN5, SRC, SRD5A1, SREBF2, SRSF4, SS18L2, SSH3, STAB1, STAC2, STAT1, STAT2, STAT5A, STAT6, STAU2, STEAP3, STK26, STN1, STRBP, STRC, STX4, STYXL1, SUMO1, SUPT6H, SURF4, SYK, SYNPO2L, TAF1, TAF3, TAOK2, TAS2R60, TBC1D12, TBC1D21, TBPL1, TBX1, TBX2, TCF21, TEAD2, TECR, TERT, TEX14, TGFA, TGFB2, TGFB3, TGFBR2, TGFBR3, TICAM1, TIFA, TIPARP, TLL2, TMEM115, TMF1, TMPRSS2, TMSB4X, TNFAIP8, TNFSF13, TNFSF15, TNFSF18, TOP2A, TOP3A, TOR1A, TP53BP1, TP53BP2, TP63, TPM1, TRAPPC2L, TREM2, TRIM21, TRIM23, TRIM29, TRIM32, TRIM65, TRIP11, TRIP13, TRPC1, TRPM2, TRPM4, TSC2, TSKU, TUBB6, TUBG2, TWIST1, TWSG1, UBE2N, UBE2Z, UBQLN2, UBR2, UBXN7, UCN, UGGT2, UGT1A8, UNC5B, USP7, VAV2, VEGFA, VEGFD, VIPAS39, VPS35, VPS4B, VPS51, WAC, WHRN, WNK4, WNT10B, WNT3A, WNT4, WNT5A, WNT7A, WNT9B, XCR1, XIAP, XRCC2, XRCC5, XRCC6, XYLT2, YIPF6, YWHAE, ZC3H12A, ZC3H12C, ZFP36, ZFP36L2, ZHX2, ZNF169, ZNF703, ZNF746

Column: mmc5.xlsx-h_all_v2022_1_Hs_symbols-Unnamed_239
Genes (824): ABCA13, ABCB11, ABCD2, ABCG1, ABHD6, ABHD8, ACADL, ACE, ACOT1, ACOX1, ACTL6B, ACTN2, ACTR1B, ACVRL1, ADGRE2, ADGRG1, ADGRG4, ADM2, ADRA1A, ADRA2A, ADRA2B, ADSL, AGT, AHSG, AIFM3, AKR1C3, AKT2, ALDH4A1, ALG14, ALPK1, AMBP, AMOT, ANAPC15, AP1S2, APBB1IP, APBB2, APLN, APOA2, APP, AQP11, AR, AREG, ARF6, ARFIP2, ARG1, ARHGAP45, ARHGAP6, ARL2BP, ARL6, ARRDC5, ASAP1, ASXL1, ATF4, ATM, ATP13A1, ATP1A3, ATP2B1, ATP2B4, ATP5MF, ATP6V0C, ATP6V1E1, ATP7A, ATP8B1, AUTS2, AXIN2, AXL, AZGP1, B2M, B4GALT6, BACE1, BAG5, BAIAP3, BBS1, BBS4, BCL2A1, BDKRB2, BHLHA15, BLNK, BMI1, BMP2, BMP4, BMP5, BMP6, BMPR1B, BMPR2, BOK, BOLL, BPGM, BRAF, BRSK2, BSG, BST2, BTK, C1GALT1C1L, C1QTNF12, C2CD3, C5AR2, C9orf72, CACNG6, CACNG7, CADM4, CALCA, CALM1, CALM3, CAMK1D, CAMK2N2, CAPZA3, CAPZB, CARNS1, CASC3, CASP8AP2, CASQ2, CAV1, CAV3, CC2D1B, CCAR2, CCL11, CCL2, CCL24, CCL4, CCL8, CCN2, CCND2, CCNE1, CCNF, CCR9, CD2AP, CD46, CD74, CDC14C, CDKN1C, CDY1, CENPS, CFAP161, CFAP58, CHD3, CHIA, CHMP1A, CHMP1B, CHMP3, CHMP4A, CHSY1, CITED4, CLCF1, CLDN5, CLOCK, COBL, COL4A3, COL9A1, COX7B2, CPAMD8, CPLX3, CSF3R, CSNK2A2, CST7, CSTA, CTAG2, CTBP2, CTDNEP1, CTNS, CTSS, CX3CR1, CXCR2, CYLD, CYP1A1, CYP2E1, DAAM1, DAB2, DARS2, DBNL, DBT, DDIT3, DDX21, DEFB114, DEFB119, DHFR, DHH, DHRS3, DIAPH3, DIS3, DISC1, DLL4, DMTN, DMXL1, DNAAF4, DNAI4, DNAJC30, DNMT3A, DOCK5, DOP1A, DPEP1, DPP4, DRD2, DRD3, DRD4, DSG1, DUS2, DYNC2LI1, DYRK1A, DZIP3, E2F1, EDNRB, EEF1A1, EEF2, EFNA2, EIF4E, EIPR1, ELAVL1, EME1, ENPP1, EPB41L5, EPHA7, ERAP2, ERBB3, ERCC5, ESR2, ESRP1, ESRRG, ESYT3, EVI5, EVPL, EYA1, F13A1, FABP1, FADS6, FANCC, FBF1, FBN1, FBXL12, FBXO21, FBXO25, FBXO31, FBXW7, FCER1G, FCGR3A, FFAR4, FGF13, FGF5, FGFR2, FIBIN, FLCN, FLNA, FLRT3, FOXC1, FOXI1, FOXJ1, FOXK1, FOXO1, FPR2, FREM2, FSTL1, FUT7, FZR1, G6PD, GAB1, GAB2, GABRG1, GALT, GAN, GAS6, GATA6, GBA2, GCK, GCNT7, GFAP, GH1, GHRL, GHSR, GIGYF2, GIP, GJA1, GJB7, GLUD1, GNAL, GNAZ, GOLGA1, GOLGA4, GOSR1, GPBAR1, GPR119, GPR149, GPR15, GPRC5B, GREM1, GRIA1, GRIK5, GRIN2B, GSC, GSK3B, H2AB3, H2AC18, H2BC4, H3C7, H4C12, HAS3, HDAC2, HDGFL2, HEXIM2, HMGCR, HNF1B, HOXA1, HOXA10, HOXA2, HOXB8, HOXC13, HPCAL1, HPN, HRH1, HRNR, HSP90AA1, HSPD1, HSPG2, HTR3E, HTRA2, HYAL1, IBTK, IDI2, IFNA2, IFNG, IGFBP4, IGFBP5, IL10, IL13, IL18, IL18RAP, IL20RB, IL21, IL27RA, IL37, IL38, IL6R, IL9, IMMP1L, INHBA, INO80C, INPP5D, INPP5K, INSIG1, INSRR, IRGM, IRX2, ITCH, ITGA3, ITGA4, ITGA5, ITGA6, ITGAM, ITGB4, ITIH5, ITPR1, JAK2, KANSL2, KAT5, KCND3, KCNG4, KCNH5, KCNIP1, KCNJ4, KCNK2, KCNMB3, KCNQ5, KCTD6, KDM1A, KDM4D, KEL, KIF14, KIR2DL4, KIT, KITLG, KLC1, KLF4, KLHDC10, KLHL24, LEP, LEPR, LGR5, LHFPL5, LIG4, LIPI, LMNA, LMOD1, LPIN1, LPIN3, LPXN, LRP1, LRRC51, LRRC55, LRRC8A, LRRTM4, LTN1, LYN, MAD1L1, MAD2L1, MAN2B1, MAP10, MAP1B, MAP1LC3C, MAP1S, MAP2, MAP2K2, MAP2K4, MAP3K4, MAP3K7, MAP4K4, MAPK3, MAPKAP1, MARK3, MAS1, MATR3, MBOAT1, MC1R, MCRS1, MECP2, MEN1, METTL21C, MFAP2, MGME1, MIDN, MLX, MME, MMP27, MOGAT3, MPND, MRNIP, MRPL13, MRPL20, MRPS11, MRPS9, MSH5, MSLN, MST1, MT-CO3, MT-ND1, MT1G, MTCH2, MTFR1, MTHFD1L, MTHFR, MTMR10, MTMR3, MTMR8, MTPN, MUS81, MYC, MYF5, MYH10, MYH3, MYL4, MYLK2, MYO18A, MYOT, MYOZ2, NAA38, NACC2, NADK2, NAF1, NAIP, NBL1, NCAPD2, NCBP2, NCK1, NCOR2, NDEL1, NDUFA2, NDUFAF2, NDUFC2, NEFL, NEK10, NEUROD1, NFIB, NGDN, NKAIN2, NKD2, NKG7, NKTR, NKX2-5, NKX6-3, NLK, NLRP1, NMRAL1, NMUR2, NOL3, NOP58, NOS1, NOTCH2, NOVA1, NPAS4, NPAT, NPHP1, NPHP4, NPM1, NR4A2, NRARP, NRP2, NSL1, NSUN4, NT5C1A, NT5E, NTRK3, NUF2, NUP155, OASL, OAZ3, OGFOD3, OPN5, OR14A2, OR2AK2, OR2Z1, OR4X2, OR52N2, OR5AP2, OSBPL3, OVOL2, P2RX4, PACSIN3, PAK5, PANX1, PARP1, PAX6, PBX2, PCCA, PCCB, PCIF1, PCSK9, PDE6H, PDGFC, PDGFD, PDPK1, PEBP1, PECAM1, PELI3, PEX14, PFN2, PHB1, PIAS4, PID1, PIGM, PIGN, PIH1D1, PIK3CD, PIK3R2, PITX1, PKD1L3, PKD2, PKIA, PKN1, PKP2, PLA2G15, PLA2G3, PLA2G4E, PLAT, PLCB1, PLCB2, PLCG1, PLCG2, PLXNB2, PM20D1, PNLIP, POFUT3, POLE3, POMGNT1, PPARA, PPARD, PPID, PPIL3, PPM1F, PPP1R13L, PPP1R15B, PPT1, PRDX5, PREPL, PRIMPOL, PRKCD, PRKCE, PRKCG, PRKCZ, PRKX, PRPF40A, PRRC2C, PSEN1, PSMC2, PSMC3, PSMD10, PSMD3, PSMD4, PSME3, PTEN, PTGIS, PTK2B, PTK6, PTPN1, PTPN12, PTPN18, PTPN23, PTPRC, PYHIN1, RAB11FIP2, RAB12, RAB4A, RAC3, RAD51B, RANBP17, RC3H2, RDX, REC8, RECQL4, RGMB, RGS11, RHOBTB3, RHOQ, RIF1, RIGI, RMI1, RNASE2, RNF112, RNF213, RNF217, RNF40, ROBO1, ROCK1, ROCK2, ROR2, RORC, RPL26, RPL34, RPL38, RPS11, RPS27, RPS27L, RPS6KA4, RPS7, RRM1, RRP1, RTN4, RTRAF, RUFY3, RYR1, RYR2, S1PR1, SAC3D1, SAMM50, SCN2A, SELENOS, SEMA5A, SEPTIN4, SERBP1, SERPINA1, SERPINF2, SETD6, SH3BP5L, SH3YL1, SHANK1, SHKBP1, SHMT2, SHPRH, SHROOM2, SIAH1, SIGLEC16, SIK2, SLC10A3, SLC16A7, SLC1A1, SLC22A2, SLC22A3, SLC24A2, SLC26A5, SLC29A3, SLC2A10, SLC30A3, SLC30A8, SLC37A3, SLC39A10, SLC39A2, SLC39A4, SLC39A8, SLC39A9, SLC4A10, SLC5A3, SLC66A1, SLC6A11, SLC6A4, SLC7A3, SLC7A5, SLC9A7, SLIT2, SLK, SMARCA1, SMARCE1, SMIM20, SMPD3, SMPD4, SNAP25, SNRPE, SNX10, SNX19, SNX9, SOCS1, SOS2, SOX10, SPACA4, SPARC, SPATA6, SPEF1, SPI1, SPINT1, SPOCK2, SPRED1, SPRR2B, SPSB1, SPTA1, SPTB, SPTBN4, SREBF1, SRP9, SRSF5, SSNA1, STAT3, STAU1, STC1, STK35, STOML2, SUCNR1, SUPT6H, SUPV3L1, SUSD2, SUSD4, SUZ12, SWAP70, SYK, TAF9, TAOK1, TAOK2, TAX1BP3, TBC1D17, TBX2, TBX21, TBX6, TCEAL5, TDRD7, TENM4, TENT5D, TESK1, TFAP2C, TFEC, TGFB3, TGS1, THBS1, THRAP3, THSD1, TJP3, TLE5, TLR2, TLR8, TMEM63C, TMPRSS15, TMTC4, TNF, TNFRSF14, TNFSF11, TNKS2, TOP2B, TP73, TPGS1, TPI1, TPK1, TPM2, TPR, TPX2, TRADD, TRAK1, TRH, TRIM24, TRIM34, TRIM36, TRIP12, TRIP13, TRPC3, TSG101, TSPAN14, TTLL5, TUBA3E, TUT4, TXNL1, U2AF1L4, UBB, UBE2N, UBE2V2, UBQLN1, UBQLN4, UBXN2B, UCN, UGT1A7, ULK1, UNC5B, USP4, USP49, USP50, UVRAG, UXT, VAMP2, VEGFD, VGF, VMA22, VPS33A, VPS37B, VSIR, WAPL, WASHC2C, WNT2B, WNT3A, WNT6, WNT7B, WRNIP1, XBP1, XIAP, XRCC3, YWHAZ, ZBTB20, ZBTB49, ZC3H12D, ZDHHC22, ZFPM2, ZPBP2, ZW10
